Source: Rummagene, which extracts columns of genes from supplementary tables. Genes are given as human symbols even where the study used another organism, and not in the table's order.

Genes (5): CCL11 CCL5 IL3 IL4 IL5
Column: ijms-23-07780.nxml--Analyte
Caption: 6 chemokines were evident in sham-treated Winnie mice compared to controls (n = 6; **Table 3**)  Eosinophil-associated chemokines and cytokines in blood serumCCL11CCL5GM-CSFIL-5IL-4IL-3

Paper: PMC9317166
